Paper: PMC6411833
Source: Rummagene, which extracts columns of genes from supplementary tables. Genes are given as human symbols even where the study used another organism, and not in the table's order.

Column: 10048_2019_565_MOESM1_ESM.docx-0-Gene
Caption: The bioinformatically analysed **1**  (DOCX 20 kb)
Genes (130): OPTN CYP7B1 SPART SIGMAR1 GAD1 SIL1 NEFH AP4S1 RAB3GAP2 MTHFR KCNC3 RAB3GAP1 AP4E1 AUH BSCL2 CCT5 HSPB8 UCHL1 FLVCR1 WWOX APTX FA2H GJC2 SLC9A6 AP4B1 MTPAP HSPB3 ATP8A2 DNMT1 SYNE1 SPAST KIF1A TRPV4 PNPLA6 RTN2 SPG21 GFAP ATP7A TGM6 GBE1 ANO10 HSPD1 L1CAM GBA1 ABCD1 PHYH ZFYVE27 SPG7 POLG AP4M1 SACS FIG4 MARS2 GCH1 PLEKHG5 ANG PMPCA CLCN2 FARS2 PEX7 ATL1 SLC33A1 MTRFR ABHD12 ENTPD1 PSEN1 ABCB7 DARS2 TDP1 SOD1 GAN ATP13A2 HACE1 TXN2 HSPB1 TH SLC25A15 ALS2 RUBCN AFG3L2 PLA2G6 GRM1 PQBP1 C19orf12 OPHN1 ALDH18A1 PRKCG SLC16A2 AP5Z1 VCP IGHMBP2 TPP1 PANK2 LYST UBQLN2 PDYN FUS CYP27A1 CCDC88C KANK1 DNM2 ARG1 SPG11 PLP1 GALC HYCC1 SYT14 WDR73 AIMP1 CHMP2B VAPB KIF5A PFN1 VLDLR FGF14 GLB1 SOX10 HEXA ELOVL4 ZFYVE26 ERLIN2 SPTBN2 KCND3 TTBK2 CLN5 REEP1 TARDBP WASHC5 ITPR1 SPR

Column: 10048_2019_565_MOESM1_ESM.docx-0-Phenotype
Caption: The bioinformatically analysed **1**  (DOCX 20 kb)
Genes (94): AP4S1 PFN1 ATP13A2 ATP8A2 PEX7 DARS2 HACE1 FA2H SPAST CLN5 PRKCG WDR73 PNPLA6 ALDH18A1 TPP1 UBQLN2 ANO10 OPTN LYST DNMT1 CUBN RUBCN KCNC3 CLCN2 ABHD12 PLP1 AP5Z1 SPG7 L1CAM WASHC5 CCDC88C ELOVL4 KIF1A SYNE1 SLC9A6 RTN2 AP4M1 ERLIN2 GAN GRM1 WWOX GJC2 TARDBP FUS ANG CHMP2B SACS TTBK2 APTX REEP1 FLVCR1 TXN2 ENTPD1 SOX10 ATL1 VLDLR PQBP1 ATP7A ALS2 KIF5A HYCC1 AIMP1 ABCB7 SPG11 C19orf12 DNM2 SYT14 FGF14 RAB3GAP2 NEFH PANK2 FARS2 SIL1 MTPAP HSPD1 GFAP AP4B1 CYP27A1 HSPB3 KCND3 ABCD1 PLA2G6 CANT1 SLC33A1 ZFYVE26 ZFYVE27 SPG21 SPART SOD1 BSCL2 PDYN AP4E1 TGM6 MTRFR
